Gene lists read by software from the paper's tables and supplementary files (Rummagene). Names were converted to human gene symbols, whatever the organism studied; row order is not kept.

Genes (35): GLI1, EMX2, MAB21L2, MYCN, TP53, GAPDH, CCND1, IMPG2, SFRP1, TNC, UNC5D, EYA1, WIF1, CLTC, OAS1, KCNA1, GABRA5, HHIP, KHDRBS2, PDLIM3, EYS, NPR3, SNCAIP, TUBB, GAD1, ALK, FGFR1, HNF4A, MYC, RBM24, PDGFRA, NRL, SNCA, DKK2, ATOH1
Column: CAS-109-1263-s003.xlsx-Supplementary_table_3-75cases33-Unnamed_1
Caption: evaluated with methylation‐specific PCR (MSP) and pyrosequencing (PyroMark Q96; Qiagen, Hilden, Germany) analyses (Table **S1**)  Click here for additional data file

Paper: PMC5891175
